Paper: PMC8460662
Source: Rummagene, which extracts columns of genes from supplementary tables. Genes are given as human symbols even where the study used another organism, and not in the table's order.

Column: 42003_2021_2624_MOESM4_ESM.xlsx-FIG2_-_ALPHASCREEN-RAW_DATA_ALPHAsCREEN_ASSAY; 42003_2021_2624_MOESM4_ESM.xlsx-FIG2_-_ALPHASCREEN-Unnamed_7; 42003_2021_2624_MOESM4_ESM.xlsx-FIG2_-_ALPHASCREEN-Unnamed_14; 42003_2021_2624_MOESM4_ESM.xlsx-FIG2_-_ALPHASCREEN-Unnamed_21
Caption: Supplementary Data
Genes (61): SYP CSNK2A1 CLU MAP1LC3B YWHAG TRAF6 MAPK3 PIN1 HMOX1 PINK1 FGF2 GABARAPL1 PLCD1 CAMK2B YWHAH MAPK8 HSPA8 DNAJB1 CHAT TPM1 HSPD1 NBR1 UBA1 NEDD8 NUB1 VPS26B CYCS CRYAB GSN UCHL1 PRKN RBX1 PARK7 SOD1 MAPT CDK5R1 CSNK2A2 SNCA FOXO3 GABARAP MAPK1 HSPB1 SIAH1 TGM2 SLC18A2 GRK5 TUBG1 GABARAPL2 HDAC6 PSME1 TOR1A PSMC6 GBA1 CCNB1 HSPA1A DNAJB6 HSPH1 SOD2 SNCAIP SYT11 BTRC

Column: 42003_2021_2624_MOESM4_ESM.xlsx-FIG3_-_OLIGOMERS_Q_VALUES-Unnamed_1; 42003_2021_2624_MOESM4_ESM.xlsx-FIG3_-_OLIGOMERS_Q_VALUES-Unnamed_59; 42003_2021_2624_MOESM4_ESM.xlsx-FIG3_-_OLIGOMERS_Q_VALUES-Unnamed_63; 42003_2021_2624_MOESM4_ESM.xlsx-FIG3_-_OLIGOMERS_Q_VALUES-Unnamed_67; 42003_2021_2624_MOESM4_ESM.xlsx-FIG5_-_FIBRILS_Q_VALUES-RAW_DATA_Q_VALUES_WITH_FIBRILS; and 2 more
Caption: Supplementary Data
Genes (59): HDAC6 DNAJB6 PIN1 MAPK8 SOD1 SLC18A2 PINK1 SYT11 TUBG1 YWHAH CHAT HSPA1A MAPK1 UCHL1 BTRC CRYAB FGF2 PSMC6 PARK7 CSNK2A1 PSME1 MAP1LC3B HSPD1 DNAJB1 PLCD1 GBA1 TPM1 CLU FOXO3 GSN PRKN HMOX1 SYP GABARAPL2 HSPB1 MAPK3 TGM2 GABARAP NUB1 GABARAPL1 VPS26B UBA1 NEDD8 HSPH1 GRK5 MAPT SNCAIP CAMK2B CDK5R1 YWHAG CSNK2A2 RBX1 NBR1 CCNB1 TRAF6 TOR1A GAPDH SIAH1 SOD2

Column: 42003_2021_2624_MOESM4_ESM.xlsx-FIG3_-_OLIGOMERS_Q_VALUES-Unnamed_26; 42003_2021_2624_MOESM4_ESM.xlsx-FIG3_-_OLIGOMERS_Q_VALUES-Kd_values_Based_on_Q_values_and_Expression_levels_of_7_experiments
Caption: Supplementary Data
Genes (60): SYP HSPB1 NEDD8 DNAJB1 GRK5 VPS26B PINK1 CRYAB YWHAH TGM2 SNCAIP SOD1 NBR1 DNAJB6 HSPH1 SNCA PARK7 UCHL1 CAMK2B SYT11 GSN MAPK3 TPM1 FOXO3 TUBG1 SLC18A2 HSPA1A CHAT MAPT CSNK2A1 HMOX1 NUB1 MAPK8 GAPDH CLU PIN1 HDAC6 SIAH1 RBX1 GABARAP CCNB1 BTRC GABARAPL1 CDK5R1 UBA1 YWHAG PSME1 MAP1LC3B MAPK1 HSPD1 TOR1A PSMC6 GABARAPL2 PRKN FGF2 PLCD1 CSNK2A2 SOD2 TRAF6 GBA1

Column: 42003_2021_2624_MOESM4_ESM.xlsx-FIG4_-_PRE-FORMED_OLIGOMERS-Association_Quotients_in_cell-free_with_A53T_synuclein
Caption: Supplementary Data
Genes (11): GABARAPL1 SNCA HDAC6 VPS26B CCNB1 MAP1LC3B GABARAPL2 GSN SNCAIP CRYAB GABARAP

Column: 42003_2021_2624_MOESM4_ESM.xlsx-FIG4_-_PRE-FORMED_OLIGOMERS-Unnamed_14
Caption: Supplementary Data
Genes (7): CHAT CRYAB GABARAP MAP1LC3B GABARAPL2 PARK7 GABARAPL1

Column: 42003_2021_2624_MOESM4_ESM.xlsx-FIG7_-_GLOBAL_INTERACTOME-AVERAGE_BINDING_INDEXES
Caption: Supplementary Data
Genes (61): HDAC6 MAPK8 YWHAH TPM1 GRK5 HSPH1 PSME1 SEPTIN4 RBX1 GABARAPL1 MAPK3 MAP1LC3B SLC18A2 MAPK1 PARK7 DNAJB6 TOR1A CRYAB PLCD1 CSNK2A2 NEDD8 HSPA1A SYT11 HMOX1 TRAF6 SOD1 GABARAPL2 GBA1 YWHAG VPS26B PRKN SNCA TGM2 SNCAIP NBR1 UBA1 CCNB1 CHAT CLU GSN GABARAP MAPT HSPB1 NUB1 BTRC FOXO3 PSMC6 GAPDH CAMK2B DNAJB1 TUBG1 SOD2 CDK5R1 PINK1 HSPD1 FGF2 CSNK2A1 PIN1 UCHL1 SIAH1 SYP
